Paper: PMC6731129
Source: Rummagene, which extracts columns of genes from supplementary tables. Genes are given as human symbols even where the study used another organism, and not in the table's order.

Column: NIHMS1523944-supplement-1.xlsx-Sheet1-Unnamed_3
Caption: Targeted sequencing was performed in 14 cases and all identified mutations are summarized (**Supplementary Table 1**)
Genes (35): AKT3, AR, ATRX, CDH1, CDKN2B, EP300, EPHB1, ERBB2, ERBB4, ERG, FH, FOXA1, GPS2, IDH1, JAK2, KMT2A, MTOR, MYD88, NF1, NSD1, PALB2, PDGFRB, PLCG2, POLE, PTCH1, RASA1, SETD2, SMARCB1, SPEN, STK40, TERT, TET1, TET2, TP53, TSC2
